Paper: PMC4221893
Gene lists read by software from the paper's tables and supplementary files (Rummagene). Names were converted to human gene symbols, whatever the organism studied; row order is not kept.

Column: rsob140125supp4.docx-0-GENE
Caption: Supplementary Table 4
Genes (21): RIF1 FBXO11 ZHX1 IKBKE TLE1 TRAF6 VHL MDM2 NRF1 CDK2 MPG RBBP7 HSPA9 FHIT GBP2 EEF1A1 DCK ATF2 EPB41 LRIF1 CBX3
